Paper: PMC5072673
Source: Rummagene, which extracts columns of genes from supplementary tables. Genes are given as human symbols even where the study used another organism, and not in the table's order.

Column: pone.0163877.s009.docx-0-Gene
Caption: 0–0.63 and the imputation quality was high (0.77–0.99) for the associated variants (Table 1; **S2**)  Results of the genome-wide meta-analysis of sciatica showing variants with p < 1x10-5.(DOCX)  Click here for additional data file
Genes (24): ATOSA MS4A5 SCN10A MYO5C LYSMD2 LAMA5 HLA-DRB5 MS4A7 CA10 PCED1B ARPP19 CDC37L1 SPATA6L MYO5A SLC68A1 MS4A14 SLCO1B1 SLC35F4 LINGO2 NFIB DMXL2 SEPHS1 CDYL TSBP1

Column: pone.0163877.s010.docx-0-Gene
Caption: the imputation quality was high (0.77–0.99) for the associated variants (Table 1; S2 and **S3**)  Variants associated with sciatica in the meta-analysis (p < 1x10-6) with effect allele frequencies, imputation quality and p-values in two discovery GWAS.(DOCX)  Click here for additional data file
Genes (9): MS4A7 MS4A14 MYO5C ATOSA ARPP19 LINGO2 NFIB HLA-DRB5 MYO5A

Column: pone.0163877.s014.docx-0-Position_1; pone.0163877.s014.docx-0-Gene
Caption: p = 1.30x10-8 showed association with sciatica in the replication sample (p = 0.04) (**S7 Table**)  The most promising variants in the GWAS meta-analysis of sciatica (p<1x10-6) as tested for replication in a Finnish population-based cohort (FINRISK).(DOCX)  Click here for additional data file
Genes (10): HLA-DRB5 LINGO2 MYO5A MS4A7 MS4A14 NFIB ARPP19 ATOSA LYSMD2 MYO5C
